Paper: PMC8800112
Source: Rummagene, which extracts columns of genes from supplementary tables. Genes are given as human symbols even where the study used another organism, and not in the table's order.

Column: mmc11.xlsx-Data_S4-Unnamed_1; mmc3.xlsx-Table_S2C-Table_S2C_Table_showing_the_log2_FC_and_q-value_for_the_finalised_9-gene_panel_in_TR_Month-6_treatment_vs_TB_active-TB_Treatment_naive_and_TB_vs_HC_Healthy_control
Caption: Data S4. The qRT-PCR data for individuals of BLTB cohort with dummy example for R9-score calculation using the data, related to Figure 5
Genes (9): BCL6, SERPING1, SMARCD3, BATF2, GBP1, AIM2, SOCS3, FCGR1A, ANXA3

Column: mmc11.xlsx-CONTROL_RQ_RCN_AGAIN-Unnamed_1; mmc11.xlsx-CONTROL_RQ_RCN_AGAIN-Unnamed_7; mmc11.xlsx-CONTROL_RQ_RCN_AGAIN-Unnamed_13
Caption: Data S4. The qRT-PCR data for individuals of BLTB cohort with dummy example for R9-score calculation using the data, related to Figure 5
Genes (7): SMARCD3, BCL6, BATF2, GBP1, SOCS3, FCGR1A, SERPING1

Column: mmc3.xlsx-Table_S2B-Unnamed_4
Caption: Table S2. Human protein–protein interaction network along with common response network for TB0 (vs. TR) condition, related to Figure 31. Table S2A: Source and target pairs for human protein–protein interaction network (hPPiN).2. Table S2B: Response network for TB0 (vs. TR) condition that was common between discovery datasets.3. Table S2C: log2 FC and q-val for shortlisted 9-gene panel
Genes (1036): FAS, LGALS1, CMIP, PFDN1, SBNO2, PLSCR1, CTCF, RNASE6, COPB1, NEDD8, HDLBP, KLF2, TAL1, ACADVL, RPS6, GMIP, TLN1, SIRPB1, MEF2C, RXRA, RPS9, RPL8, PLA2G4A, RPL10, CXCR2, ICAM3, SERPINA1, SP100, EMD, TOPORS, FYN, SMARCD3, NUCLEOLIN, GBP1, TGFB1, TGFBI, ANXA7, ELOC, MLF2, IGLL5, PABPC1, HNRNPH1, ABT1, RUVBL1, RFX5, PIM2, NOD2, MEF2A, EMP3, CAV1, PNRC1, H2BC21, ARID3B, PRDX6, FANCA, AFF4, CXCR1, ADAR, SLC25A44, SERPING1, TBP, MAFK, PPP2CA, ACAA1, PTPRCAP, CSF2RB, CMTM6, MYL12B, PLCG1, CFL1, SP110, PTPRC, NFE2L2, HM13, ITGAM, SAP25, CDC25A, DEF6, XRN2, DCTN2, RPL32, ACTR2, CCT2, TAP1, STX4, RAD21, FOSL2, CD86, IFNGR2, HERPUD1, ARHGEF1, IFI30, CTSD, TMEM140, GRB2, DSTN, FCN1, IRF3, PRDX1, IFNGR1, HNRNPA1, HNRNPK, AKAP13, MAP2K4, RPS12, SMARCE1, AKR1A1, ITGAL, BCL7C, TNFSF10, IFIT2, PPIA, IL16, TPM3, CD82, RHOB, ATP5F1B, CALCOCO2, CD74, APP, RPS14, GP1BB, LRRK2, VAMP5, CALCB, RERE, TPT1, APOE, NUB1, CSF3R, RASSF2, JAK1, GGA3, MYH9, NBR1, YWHAZ, IREB2, ALDOA, RPL4, SLC25A5, LAP3, RPL13, IRF9, BATF2, PPP1CB, ACTR3, PIK3CD, ANP32A, IFNAR2, RPL27A, CHMP4B, IL6, EIF2AK2, C3AR1, GPX4, RPL37A, RPL6, RPS8, CDKN1A, KLRK1, HCAR2, TLR2, AP2S1, SMAD3, S100A4, E2F1, KMT2E, ETS2, MAP3K7, ATF5, TRAM1, CD14, CD8B, ARF1, ITGAV, TSC22D3, EIF4H, RIPOR2, ANXA5, HNRNPU, CIRBP, AP1G2, IL1B, GDI2, CEBPD, UPP1, AUP1, LILRB2, RRM2, ITGAX, MAPKAPK2, PIM1, CCM2, CDC42SE1, HNRNPL, CTSZ, GSN, JAML, CD48, CPNE2, SFPQ, DAPP1, S1PR4, CCT4, IL4R, FURIN, HOXA9, TRAFD1, RAC2, UBQLN1, MAP1S, FCGR2B, STK3, POU2F2, MAPK3, HSP90AA1, TPI1, ACTN4, CIITA, SQSTM1, SELPLG, SRSF1, PDLIM2, WASF2, EIF1, PLCG2, GUK1, OAZ1, ABLIM3, GSK3A, TYK2, PIN1, RPL18A, IRAK3, BTBD2, PILRA, MAPK14, NFKBIA, CARD16, TCIRG1, RNF19B, RSAD2, NAMPT, VIM, ARPC4, CYTH4, CD3G, IFI6, BCL6, ZBTB33, MYD88, ALDOC, RPS25, PDCD1, MNDA, VCL, SSR1, RPL30, PTEN, SRRM2, PRKAR1A, FUS, NUP214, TNK2, CRTC2, CD44, RPL29, MYL9, BCL10, TRIM21, KIF1B, TMBIM6, SEMA4D, TAGLN, PYCARD, EPC1, CSDE1, SOD2, ZNF467, CREB5, LMO2, YWHAQ, PRKCD, ZFP36L1, F13A1, TSPO, MKNK2, DOCK4, IRS1, SHC1, S100A11, ZBTB7B, ABHD4, RFXANK, DOCK8, CCDC97, USP1, MVP, CAT, ATP6V0D1, TRIM25, UBA1, PDCD4, PTMA, TAB2, PKN1, MORF4L1, ATP6V1E1, GNAS, FGR, HS2ST1, TMT1B, ARPC1B, ARHGDIB, GPX1, WBP2, MYL12A, COL1A1, KAT2A, IFITM3, JAK2, CAMKK2, TCF25, PFN1, HNRNPC, EIF4B, PLCD1, RACK1, OTUD5, ANXA1, PLEK, DGKZ, P2RY13, IFIT3, RPL37, PPP3CB, TUBA4A, CAPZA1, HDAC4, STK38, KCNJ2, RAB27A, PPP2R1A, PDIA3, C1QB, KARS1, WSB1, EDNRB, SERPINB1, WIPF1, RTN3, HCST, OSTF1, DDX60L, RBM5, PXN, RAF1, MMP25, ZBTB7A, AP1S1, MMP9, RPS16, UBE2L6, FCGRT, TLR4, BRMS1, ATG16L2, PLPP3, SIRPA, MASP2, PRKACA, MYL6, YJU2B, JUN, ETV7, BASP1, LAPTM5, FCGR2A, RAB7A, NFYC, RPS27, SDC3, HPSE, NR3C1, RNASEL, GAL, ALPK1, ADM, ZYX, PSTPIP1, VASP, ISG20, TOR1AIP1, CD63, H3-3B, ARHGDIA, LTA4H, ATF6, IRF7, GZMB, INSR, FLII, CSK, CST7, DGAT2, BCAP31, LIMK2, CD4, FCER1G, BCL2L1, RELA, PSMB10, HCK, BSG, IRAG2, BST2, DDX17, CNOT1, CDC20, CXCR4, CYP1B1, SPI1, IFNG, C1QC, ZFP36, ACTG1, S100A10, LYN, PARP10, NEK6, VNN2, XRCC5, INO80, PSMD4, UBB, STOM, NRAS, GTF2B, BST1, SASH3, EIF4A1, TUBA1A, PSMB4, RPLP2, ARHGAP26, ARHGEF2, CHD4, PSMB8, STEAP4, CLNS1A, SOCS2, CYFIP2, COL7A1, FCGR1A, CARM1, FCGR3A, IGSF6, LPXN, RPL3, RGS19, CBX1, PSME1, LY96, RGS2, CD247, SLC11A1, BCL3, LRCH4, NONO, IFIT1, CD1D, PREX1, PSEN1, HNRNPA3, VPS28, UBE2D2, LCN2, LCK, MAX, ZAP70, TRAF3IP3, RPSA, ATF7IP, FTH1, DOCK2, IQGAP1, TREM1, WSB2, SRGN, NFAM1, LMNA, ITGB2, RPL14, NLRC5, RPS2, BMP1, CALM3, PSENEN, IFIH1, CASP8, HNRNPM, GPR108, CFLAR, CCR2, NCF4, BRD7, CAB39, PDCD1LG2, SNX3, MYC, LNPEP, FTL, RPL5, OAS1, ETS1, ARRB2, THBS2, AK4, ITGA2B, CXCL16, CTSB, UBE2D1, CLU, MEPCE, SPARC, TAF1, DNM2, FHL3, YWHAG, GNB2, AHNAK, MET, ELOVL1, DUSP1, PTCD3, CYTH1, WDR1, CD274, CD3E, CEACAM1, TUBA1B, COL10A1, CYBB, DCN, RPS11, USP15, SLPI, PYGL, CDA, RPL13A, SP1, TREML1, RTN4, TP53, KPNB1, TLR8, FOS, HSPA8, CAP1, POLR2C, HGF, SP140, CCND3, EEF1A1, MME, FPR2, RPL15, COMT, YBX1, CD55, EZR, PIM3, CNPY3, PDLIM7, LRRC25, SSH1, CASP1, MAP2K6, USF2, HGS, SNX20, EPN1, DENND4B, LDHA, CCR1, ACSL1, IL2RG, DYNLT1, SNCA, IGF2R, DTX3L, GSDMD, MCL1, BID, FYB1, DOK3, DDR2, APOBEC3B, EVL, WAS, BCLAF1, SYTL1, RPL23A, SGTA, STK4, GBP2, PTPN6, CAPN1, MMP2, LEPR, YWHAB, HSP90B1, NAGK, OTUB1, RHOC, N4BP1, S100A8, ACTN1, JUND, RBSN, SKP1, MAPK11, ACTB, CD300A, APOL4, FAU, MUC1, RPS6KA5, UCHL1, LAT2, CDK5RAP3, USF1, PTPN11, NCF1, XPO6, CORO1A, DAZAP2, CD53, GSK3B, CLINT1, HNRNPF, GNAI2, ARHGAP30, PPT1, TOLLIP, NDST2, RPL36, PIP4K2A, DYNLL1, ITGA5, RPL12, PABPC4, HSPA6, SOCS1, PSMF1, JAK3, SELL, SDC1, FKBP1A, SIN3A, ARHGAP25, EPB41L4B, ARHGAP45, RNF213, CSNK1A1, CTNNA1, HNRNPA2B1, AGTRAP, CALR, DDIT3, FFAR2, STAT5A, BLOC1S1, KAT5, HP, CD46, CAV2, ANXA3, UBA52, UNC119, HCLS1, H2AX, DAD1, PPM1M, RAB4A, TIMP1, PPP1R3B, C1QA, EP300, PLD2, SH3KBP1, EWSR1, TAF7, RPS15, DEF8, LYZ, STAT2, TNFRSF10C, PTTG1IP, EEF1G, SYVN1, NDST1, IRF1, IFI44, RPL19, HBP1, PAIP2, PBK, GLUL, KIAA0040, LIMK1, CTNNB1, TAGLN2, MAPK6, IFITM1, TIMP2, PRLR, RPS19, POLR2A, POLD4, UBXN1, RAB10, PCYT1A, RPS3A, CSNK2A2, RPS6KA1, NUMB, RPL28, CLTC, ENTPD1, OSM, BEST3, MYO9B, GRK2, UPF1, SMARCA4, EEF1D, GPR84, SKAP2, APOL6, LCP1, ALDH9A1, BRK1, LMNB1, CTSS, SPTAN1, RPL38, SORT1, LSP1, CD8A, KCNE3, CDC37, PCBP1, HOMER3, PGK1, LASP1, PLSCR4, DIAPH1, CTSG, C5AR1, RAB8A, FKBP8, ENO1, NADK, TALDO1, ERP29, LMO4, ARHGAP4, MYL5, ADAMTS2, MAP2K3, IRS2, TLR1, GM2A, ICAM1, GNA12, NCF2, DUSP6, CX3CR1, G6PD, STAT3, FPR1, CD37, CCNL1, WARS1, TUBA1C, COPE, UBC, USP25, HS3ST3A1, PSME2, HTRA2, NACA, SMARCC2, MORF4L2, RPS3, SOCS3, HCFC1, STAT1, AK2, RNF10, IFNAR1, BACH1, BFAR, GRK6, GAS7, PUM1, GNB1, ATXN3, JUNB, NAP1L1, HIVEP1, SRF, LILRB1, RAN, OASL, SSH2, RPL10A, EIF4G1, ALOX5AP, TRAF6, STK10, MX1, PKM, RPLP0, ATP5F1A, DDOST, MPEG1, UBE2J1, RHOQ, EEF2, ATF3, RAC1, RPL11, IRF5, TNFRSF1B, MMP14, PKN2, RPS4X, TLR7, RBM39, VCAN, PAK2, UBE2I, TYROBP, LCP2, OAS2, RIGI, ATM, RBL2, IRF2, DUSP10, ERAP1, CYBA, PLAUR, EIF3F, LAMP1, EXT1, ECE1, ANKRD13A, CCT5, CST3, SLC9A1, LRP10, BMX, NUCB1, BTG2, AIM2, NCKAP1L, MYOF, SDCBP, CMPK2, TRIM22, PCBP2, TAF10, STAT6, GDI1, TSC22D4, BNIP3L, BCKDK, ELK3, RBCK1, APBB1IP, VAV1, APEX1, PSMD13, CASP4, PGD, S100A9, HTRA1, RALB, RHOA, SF3B1, PTAFR, SDC4, RPLP1, FLNA, TRRAP, FCGR3B, EEA1, FLOT2, HRAS, ARAP1, HIF1A, MSN, IVNS1ABP, UBE2B, MAP2K2, UCP2, RBM47, CD36, SLC25A3, CLIC4, ARIH2, MAP3K1, PDCD6IP, CBL, PPP1CA, CDC42, PSAP, HMMR, CEBPB, GPC3, PLAAT4, CD163, SSR2, MAP3K5, CSF1R, ANAPC2, RAB8B, TYMP, IRAK1, RPS27A, CCNT2, ALDH2, RASA1, PARP9, SREBF2, MAP3K12, LYSMD2, OS9, GSTK1, FXR2, FGD3, TFG, MAPK13, PIK3R5, MX2, H4C8, CHST15, CANX, RPS15A, A2M, DUSP3, HNRNPAB, PPBP, AIF1L, RPL7A, IGF1, TRIP13, KLF6, GMFB, ERF, COPS5, EP400, P2RY14, SET, ITM2B, GNG5, ARAF, PPP4C, TMSB4X, RUVBL2, NFKB1, CD81, RPN1, FN1, PTK2B, TKT, IL6R, SAT1, UBE2H, IGF1R, GCA, CHCHD2, CPNE1, ATF4, NCOR1, PDLIM5, PF4, CDC25C, FMNL1, UBE2D3, RANBP9, GAPDH, RPL18, ISG15, IFITM2, ELF1, GSTP1, RARA, OAS3, SLC40A1, PPP1CC, ARPC5, PTX3, CIMAP1B, RUFY1, MTMR14, DMAP1, B2M, SHKBP1, ILK, CD3D, SERPINB9, ATP5MC2, USP21, XAF1, CRIP1, IL17RA, SECTM1, RPN2, KLRC4, ARPC3, NMI, RGS14, AP1S2, HNRNPD, CHMP2A, PPM1F, CD68, TNFRSF1A, RHOG, S100A6, EIF6, STAT5B
